Gene lists read by software from the paper's tables and supplementary files (Rummagene). Names were converted to human gene symbols, whatever the organism studied; row order is not kept.

Genes (12): BTLA CD27 CD274 CD28 CD40 CD80 CD86 CTLA4 ICOS TNFRSF14 TNFRSF18 TNFSF18
Column: Table_1.docx-0-Variables
Caption: as CCL5 with i the immune checkpoints; and ii) the cytokines/chemokines are shown in **Supplementary Tables 1**  Click here for additional data file

Genes (11): BTLA CD274 CD28 CD40 CD80 CD86 CTLA4 ICOS TNFRSF14 TNFRSF18 TNFSF18
Column: fimmu-13-823842.nxml--Unnamed_0
Caption: immune checkpoint proteins between early breast cancer patients and healthy controls are shown in **Table 2**  Comparison of plasma concentrations of soluble immune checkpoints between newly diagnosed breast cancer patients and healthy control subjectsCo-stimulatoryCD28CD40ICOSGITRGITRLCD86CD80Co-inhibitoryPD-L1CTLA-4TIM-3LAG-3BTLADual*HVEM

Paper: PMC9168983
